Source: Rummagene, which extracts columns of genes from supplementary tables. Genes are given as human symbols even where the study used another organism, and not in the table's order.

Genes (55): APOL1 ARSA ARSB ATF4 ATF6 ATG12 ATG16L2 ATG2B ATG4B ATG4D BAK1 BAX BID BIRC5 BIRC6 BNIP1 CANX CAPN10 CAPN2 CASP1 CASP4 CCR2 CD46 CDKN2A CFLAR CLN3 DDIT3 EGFR FAS GAPDH HSPA8 IKBKE ITGB1 KIF5B MAP2K7 MAPK1 MLST8 MYC NCKAP1 NLRC4 PELP1 PEX14 PIK3R4 PRKCQ RAB24 RB1 RB1CC1 RGS19 RHEB SH3GLB1 STK11 TSC1 WDFY3 WDR45 ZFYVE1
Column: fonc-10-597569.nxml--Autophagy_genes
Caption: . We then developed autophagy-related lncRNAs co-expression networks based on the 9 genes ( **Table 2**)  Correlation between autophagy genes and lncRNAs in breast cancerARSAARSBATF6ATG16L2ATG4BATG4DBAXBNIP1CANXCAPN10CLN3DDIT3HSPA8ITGB1MAP2K7MAPK1MLST8NCKAP1PELP1PEX14PIK3R4RAB24RB1SH3GLB1STK11WDR45APOL1BAK1CASP1CASP4CCR2CFLARFASIKBKENLRC4PRKCQRGS19EGFRATF4ATG12BIDBIRC5CD46CDKN2AGAPDHMYCRHEBZFYVE1BIRC6TSC1WDFY3KIF5BRB1CC1CAPN2ATG2B

Paper: PMC7892971
